Gene lists read by software from the paper's tables and supplementary files (Rummagene). Names were converted to human gene symbols, whatever the organism studied; row order is not kept.

Genes (17): CRBN, CRIP1, FASN, FDPS, HSPB1, MAGED1, OAT, P4HA1, PAPSS2, PCK2, PGRMC1, PLOD2, PSPH, SCD, SLC2A1, SUOX, SUV39H1
Column: BNEO_NEO-2025-000970-mmc1.pdf-3-CKMT1B_C

Genes (22): CHEK1, DCPS, DENND3, DHX58, ERAP1, ETS1, EVL, FABP6, FAM169A, FGD3, GPC4, GRAMD4, H2AX, HYOU1, IL6ST, IQGAP2, ITGAL, ITM2C, IVD, LILRB4, POGLUT2, SIRAL1
Column: BNEO_NEO-2025-000970-mmc1.pdf-14-CA8

Genes (18): ABHD12, ADM, MBD3, MCC, MX1, MYO1F, NDUFS4, NME3, NUBPL, PAPSS2, PLD3, RUFY3, SP100, SP110, SULT1A1, TMT1A, UNC93B1, VAV1
Column: BNEO_NEO-2025-000970-mmc1.pdf-40-LPCAT1

Genes (19): AHNAK2, AIFM2, ALOX5, ASNS, C12orf57, CAV1, CKMT1A, COA6, CPNE3, CRBN, CSRP1, DESI1, DESI2, DHPS, EHHADH, EML2, FLNA, FLNB, GPD2
Column: BNEO_NEO-2025-000970-mmc1.pdf-62-AHNAK

Genes (17): GCHFR, H1-10, HSPB1, KHK, MGMT, NOMO2, OAT, PACSIN1, PGRMC1, PHGDH, PSPH, SCD, SLC2A1, SLC6A9, TGOLN2, TJP1, ZYX
Column: BNEO_NEO-2025-000970-mmc1.pdf-65-GSKIP

Genes (20): AGMAT, ARHGAP6, CA8, CORO1B, CPXM1, FAM169A, FNBP1, GALM, GALT, GBP2, GPX4, MAPT, MX1, MYEF2, ODC1, PNPLA4, PRKCB, SH3GL2, SNX18, TMT1A
Column: BNEO_NEO-2025-000970-mmc1.pdf-107-Unnamed_0

Genes (18): ADM, ALDH1L2, CRBN, CRIP1, ENAH, FASN, FDPS, GCFC2, GHITM, GNG7, HSPB1, IDI1, MAGED1, OAT, PCK2, PLOD2, PSPH, TIMCC
Column: BNEO_NEO-2025-000970-mmc1.pdf-124-VAV2

Genes (18): ANXA9, BIRC3, CA8, CBLN2, DOCK4, FAM169A, FNBP1, KAT6B, KCNC4, KLF10, MEST, NEGR1, NFIX, PLK2, ST8SIA2, SULT1A3, TMT1A, TNFAIP3
Column: BNEO_NEO-2025-000970-mmc1.pdf-154-Gene_symbol

Genes (7): C2, CMTM7, CRBN, MED8, POGLUT3, RPS6KA2, TBC1D9
Column: BNEO_NEO-2025-000970-mmc1.pdf-158-BBS7

Genes (16): DHPS, GART, HDAC3, HSD17B10, INO80, LIN52, LIPT2, MBTPS1, METTL3, MRPL20, MRPL52, NSMCE4A, PRMT1, PTPMT1, RNASEK, VARS2
Column: BNEO_NEO-2025-000970-mmc1.pdf-162-Gene_symbol

Genes (13): ATIC, C19orf25, COG4, ISCA1, ITPK1, MEAF6, MED12, MRPL48, MTHFD1, SEL1L, TMED10, TUBGCP2, UQCRB
Column: BNEO_NEO-2025-000970-mmc1.pdf-163-Unnamed_0

Genes (12): ARMC5, DHX9, FPGS, GADD45GIP1, HNRNPA1, IRF2, NDUFA1, NDUFB11, PFN1, RMI1, SETD2, VPS52
Column: BNEO_NEO-2025-000970-mmc1.pdf-164-ZBTB8OS

Paper: PMC13635510
